Paper: PMC8121952
Gene lists read by software from the paper's tables and supplementary files (Rummagene). Names were converted to human gene symbols, whatever the organism studied; row order is not kept.

Column: 41467_2021_Article_22588.nxml--Gene_Role
Genes (43): ACADVL, ADSL, APOA1, ATP1A2, BSCL2, C9orf72, CASP2, CDX2, CSF3, DOCK2, ERBB4, ESR1, FHIT, FLT3, FOXP2, GATA3, GRIK2, HCAR3, ITGB6, LMBRD1, LRBA, LRRK2, MT1G, NEXN, NFIB, NFKB2, NTRK2, OSM, PRKCQ, RAF1, RETSAT, RORA, RUNX1, SNCA, SYNE1, SYT1, TAB2, TAL1, TKT, TNNC1, TPMT, TRIB1, TTR
